Gene lists read by software from the paper's tables and supplementary files (Rummagene). Names were converted to human gene symbols, whatever the organism studied; row order is not kept.

Genes (6): CHGA, LGR5, LYZ, MAT2A, MUC2, SI
Column: main.nxml--Gene
Caption: on a 7500-fluorescence detection system (Applied Biosystems, Carlsbad, USA). Primer sequences are listed in **Table 1**  Primers sequences for quantitative RT-qPCRLGR5MUC2CHGALYZSIMAT2Aβ-actin

Paper: PMC8669257
